Paper: PMC11772851
Source: Rummagene, which extracts columns of genes from supplementary tables. Genes are given as human symbols even where the study used another organism, and not in the table's order.

Column: 41598_2025_88196_MOESM1_ESM.xlsx-Table_S3-Table_S3_Association_of_the_Plasma_Protein_with_Type_2_diabetes_Mendelian_randomisation_analysis_results; 41598_2025_88196_MOESM1_ESM.xlsx-Table_S4-Table_S4_Association_of_the_Plasma_Protein_with_Type_2_diabetes_Multiple_sensitivity_analysis_results
Genes (153): ABHD14B, ADA2, ADM, AHSP, ALDH1A1, AMBP, ANXA11, ARG1, B4GAT1, BTN2A1, BTN3A2, C2, CA1, CCL11, CCL27, CCL4, CD109, CD1C, CD207, CD209, CD22, CD34, CD58, CD74, CDCP1, CDH2, CDH3, CDSN, CEACAM8, CEP43, CLC, CLEC6A, CPXM1, CREG1, CSF1, CST7, CTSZ, CXCL13, CXCL17, CXCL3, CXCL9, DCBLD2, DCXR, DDR1, DKK3, DKK4, EPO, FABP2, FAP, FCRL6, FGF2, FLT3LG, GAL, GFRA3, GLB1, GMPR, GP2, GPA33, GYS1, GZMA, GZMB, GZMH, HS6ST1, HSPB6, HYAL1, ICAM2, ICAM3, IGF2R, IL15, IL18BP, IL1R1, IL2RA, ITGB6, KDR, KIR2DL3, KLRB1, KRT18, L1CAM, LDLR, LGALS4, LGALS8, LILRB1, LILRB4, LY6D, MB, MERTK, MLN, MMP8, MSR1, MSTN, MYOC, NAAA, NBN, NCAN, NELL1, NELL2, NRP2, NUDT5, OMD, OSM, PAG1, PAMR1, PARP1, PCDH1, PDCD1, PODXL, POLR2F, PPCDC, PPP3R1, QPCT, RAB37, RARRES2, RBP2, REG1A, REG3A, RET, RIGI, RTBDN, SCG2, SCG3, SDC4, SELE, SEMA3F, SESTD1, SETMAR, SEZ6L, SEZ6L2, SFTPD, SLAMF7, SPINK4, SPON1, SPP1, TEK, TGFBI, TGM2, THBD, TIE1, TIMD4, TNFRSF1A, TNFRSF1B, TNFRSF21, TNFRSF4, TNFRSF8, TNFRSF9, TNFSF12, TNFSF13, TNFSF13B, TPP1, TXNDC15, TYRO3, ULBP2, VWF, WARS1

Column: 41598_2025_88196_MOESM1_ESM.xlsx-Table_S5-Table_S5_Association_of_the_BDH1_with_Plasma_Protein_Mendelian_randomisation_analysis_results; 41598_2025_88196_MOESM1_ESM.xlsx-Table_S6-Table_S6_Association_of_the_BDH1_with_Plasma_Protein_Multiple_sensitivity_analysis_results
Genes (27): ABHD14B, ARG1, CA1, CCL11, CD207, CD34, CDH2, CST7, CXCL13, GLB1, ICAM3, LGALS8, MERTK, NAAA, NBN, NUDT5, PDCD1, PPCDC, QPCT, RAB37, SESTD1, TGFBI, THBD, TIE1, TNFRSF8, TNFSF13B, WARS1

Column: 41598_2025_88196_MOESM1_ESM.xlsx-Table_S7-Table_S7_Association_of_the_BDH1_with_Type_2_diabetes_analysis_of_the_mediating_effect_of_Plasma_proteins
Genes (6): ARG1, CA1, CCL11, NBN, RAB37, TIE1
